Paper: PMC9022865
Source: Rummagene, which extracts columns of genes from supplementary tables. Genes are given as human symbols even where the study used another organism, and not in the table's order.

Column: pone.0266914.s005.txt--Gene_Names
Caption: panel is plotted in Fig 3B. More details on the variants are listed in **S3 Table**  Variants detected in clinical samples.(TXT)  Click here for additional data file
Genes (74): ROS1, CHEK2, BCL2, DNMT3A, GNAQ, NRAS, APC, TET2, FBXW7, RHOA, WT1, BRCA1, BCOR, KIT, CREBBP, MSH2, PTCH1, MTOR, IDH1, MAP2K1, STK11, PIK3R1, KRAS, HNF1A, PTEN, POLE, MLH1, TET1, TP53, FBXO4, JAK2, SMAD4, GNAS, ERBB4, NF1, BRAF, CTNNB1, MSH3, BARD1, SOS1, PIK3CA, ARID1A, RICTOR, KMT2A, CDK4, EPHA3, PGR, ATM, NOTCH1, ASXL1, EGFR, FGFR1, FGFR4, DDR2, MSH6, ALK, CDH1, JAK3, SMARCA4, MDM2, VHL, FOXO1, ATRX, ARAF, PALB2, RAD50, NFE2L2, PTPRD, BRCA2, RET, AKT1, NRG1, RAF1, PDGFRA

Column: pone.0266914.s003.csv--SYMBOL
Caption: The panel was aimed to provide coverage of a total of 141 cancer-related genes (**S1 Table**)  Gene list of ActSeq panel.(CSV)  Click here for additional data file
Genes (141): SH2B3, ARID1A, NRAS, AKT1, FGF4, ZRSR2, FANCA, SMARCB1, ERBB3, RAD51C, RAF1, CDK4, ERBB2, MSH6, ERBB4, EPCAM, EZH2, FGFR3, FBXW7, RAD51, TET1, TET2, TSC2, SRC, IGSF9, MSH2, MAP2K2, MEN1, SOX17, ROS1, TP53, RAD51D, BRAF, ESR1, BCL2, KIT, RHOA, JAK3, SOS1, MLH1, IDH1, PIK3CA, NF1, NFE2L2, FGFR4, ATM, CDH1, CARD11, KRAS, FBXO4, AKT2, CREBBP, JAK2, PGR, KEAP1, EPHA3, PDGFA, MSH3, SMAD4, MPL, RAD50, POLE, EPHA5, MDM2, NRG1, NCOA3, MYD88, PTCH1, PMS2, PTPN11, CHEK2, HRAS, FGF3, BMPR1A, SMO, APC, GNAQ, STK11, SMARCA4, KMT2A, PIK3R1, HNF1A, GNA11, RUNX1, BRCA1, CSF1R, CIC, IDH2, SF3B1, MTOR, PDGFRA, FOXA1, RICTOR, PALB2, WT1, RAD51B, NBN, EGFR, GATA3, FGFR2, ALK, BAP1, BRIP1, GNAS, FOXO1, NOTCH1, TSC1, DDR2, PTEN, CHEK1, ASXL1, NPM1, CDKN2A, FGF9, ATRX, ARAF, PDGFRB, BCOR, ERCC2, AKT3, DNMT3A, PTPRD, RET, CCNE1, SPOP, FGFR1, PPP2R1A, MYC, MET, RB1, CEBPA, MAP2K1, BARD1, AR, BRCA2, MDM4, CCND1, VHL, KDR, FLT3, CTNNB1
